Paper: PMC13546894
Source: Rummagene, which extracts columns of genes from supplementary tables. Genes are given as human symbols even where the study used another organism, and not in the table's order.

Column: mmc2.docx-0-Gene
Genes (5): GAPDH JADE2 NLRP3 P2RX7 PDE4D
